Gene lists read by software from the paper's tables and supplementary files (Rummagene). Names were converted to human gene symbols, whatever the organism studied; row order is not kept.

Genes (7): CA9, CHUK, IKBKB, IKBKG, NFKB1, NFKBIA, RELA
Column: IRNF_A_2580064_SM5380.xlsx-geneSets-Supplementary_Table_1_13_sets_of_PCD_genes

Genes (135): ACTB, ACTG1, AIFM1, AKT1, AKT2, AKT3, APAF1, ATF4, ATM, BAD, BAK1, BAX, BBC3, BCL2, BCL2A1, BCL2L1, BCL2L11, BID, BIRC2, BIRC3, BIRC5, CAPN1, CAPN2, CASP10, CASP12, CASP2, CASP3, CASP6, CASP7, CASP8, CASP9, CFLAR, CHUK, CSF2RB, CTSB, CTSC, CTSD, CTSF, CTSH, CTSK, CTSL, CTSO, CTSS, CTSV, CTSW, CTSZ, CYCS, DAB2IP, DAXX, DDIT3, DFFA, DFFB, DIABLO, EIF2AK3, EIF2S1, ENDOG, ERN1, FADD, FAS, FASLG, FOS, GADD45A, GADD45B, GADD45G, GZMB, HRAS, HRK, HTRA2, IKBKB, IKBKG, IL3, IL3RA, ITPR1, ITPR2, ITPR3, JUN, KRAS, LMNB1, LMNB2, MAP2K1, MAP2K2, MAP3K14, MAP3K5, MAPK1, MAPK10, MAPK3, MAPK8, MAPK9, MCL1, NFKB1, NFKBIA, NGF, NRAS, NTRK1, PARP1, PARP2, PARP3, PARP4, PDPK1, PIDD1, PIK3CA, PIK3CB, PIK3CD, PIK3R1, PIK3R2, PIK3R3, PMAIP1, PRF1, PTPN13, RAF1, RELA, RIPK1, SEPTIN4, SPTA1, SPTAN1, TNF, TNFRSF10A, TNFRSF10B, TNFRSF1A, TNFSF10, TP53, TP53AIP1, TRADD, TRAF1, TRAF2, TUBA1A, TUBA1B, TUBA1C, TUBA3C, TUBA3D, TUBA3E, TUBA4A, TUBA8, TUBAL3, XIAP
Column: IRNF_A_2580064_SM5380.xlsx-geneSets-Unnamed_1

Genes (151): AMBRA1, ARL13B, ATG10, ATG101, ATG12, ATG13, ATG14, ATG16L1, ATG3, ATG4A, ATG4B, ATG4C, ATG4D, ATG5, ATG7, ATG9A, ATG9B, ATM, BECN1, CETN1, CFTR, CHMP2A, CHMP2B, CHMP3, CHMP4A, CHMP4B, CHMP4C, CHMP6, CHMP7, CSNK2A1, CSNK2A2, CSNK2B, DYNC1H1, DYNC1I1, DYNC1I2, DYNC1LI1, DYNC1LI2, DYNLL1, DYNLL2, EEF1A1, EPAS1, FUNDC1, GABARAP, GABARAPL1, GABARAPL2, GFAP, HBB, HDAC6, HSF1, HSP90AA1, HSP90AB1, HSPA8, IFT88, LAMP2, LAMTOR1, LAMTOR2, LAMTOR3, LAMTOR4, LAMTOR5, MAP1LC3A, MAP1LC3B, MAP1LC3C, MFN1, MFN2, MLST8, MTERF3, MTMR14, MTMR3, MTOR, MVB12A, MVB12B, NBR1, PARK7, PCNT, PEDS1-UBE2V1, PEX5, PGAM5, PIK3C3, PIK3R4, PINK1, PLIN2, PLIN3, PRKAA1, PRKAA2, PRKAB1, PRKAB2, PRKAG1, PRKAG2, PRKAG3, PRKN, RB1CC1, RHEB, RNF103-CHMP3, RPS27A, RPTOR, RRAGA, RRAGB, RRAGC, RRAGD, SF3B3, SLC38A9, SQSTM1, SRC, TOMM20, TOMM22, TOMM40, TOMM5, TOMM6, TOMM7, TOMM70, TSC1, TSC2, TSG101, TUBA1A, TUBA1B, TUBA1C, TUBA3C, TUBA3D, TUBA3E, TUBA4A, TUBA8, TUBAL3, TUBB1, TUBB2A, TUBB2B, TUBB3, TUBB4A, TUBB4B, TUBB6, TUBB8, UBA52, UBAP1, UBB, UBC, UBE2N, UBE2V1, ULK1, USP30, UVRAG, VCP, VDAC1, VIM, VPS28, VPS37A, VPS37B, VPS37C, VPS37D, WDR45, WDR45B, WIPI1, WIPI2
Column: IRNF_A_2580064_SM5380.xlsx-geneSets-Unnamed_2

Genes (14): ATP7A, ATP7B, CDKN2A, DLAT, DLD, FDX1, GCSH, GLS, LIAS, LIPT1, MTF1, PDHA1, PDHB, SLC31A1
Column: IRNF_A_2580064_SM5380.xlsx-geneSets-Unnamed_3

Genes (11): ATG5, ATG7, BECN1, CDC42, CDH1, CYBB, MYH14, RHOA, RNF146, RUBCN, UVRAG
Column: IRNF_A_2580064_SM5380.xlsx-geneSets-Unnamed_5

Genes (64): ACSL1, ACSL3, ACSL4, ACSL5, ACSL6, AIFM2, AKR1C1, AKR1C2, AKR1C3, ALOX15, ATG5, ATG7, BACH1, CBS, CHMP5, CHMP6, CISD1, COQ2, CP, CTH, CYBB, DPP4, FDFT1, FTH1, FTL, FTMT, GCH1, GCLC, GCLM, GPX4, GSS, HMGCR, HMOX1, HSPB1, IREB2, LPCAT3, MAP1LC3A, MAP1LC3B, MAP1LC3C, NCOA4, NOX1, NOX4, PCBP1, PCBP2, PHKG2, POR, PRNP, SAT1, SAT2, SLC11A2, SLC1A5, SLC38A1, SLC39A14, SLC39A8, SLC3A2, SLC40A1, SLC7A11, STEAP3, TF, TFRC, TP53, TXNRD1, VDAC2, VDAC3
Column: IRNF_A_2580064_SM5380.xlsx-geneSets-Unnamed_6

Genes (210): ABL1, ABL2, ACP2, AGFG1, AHR, AKT1, ANXA2, APOD, AQP2, ARL8B, ARSA, ATG13, ATG4A, ATG5, ATM, ATP13A2, BACE2, BAG3, BCL2L11, BECN1, C1QL3, C9orf72, CACYBP, CALCOCO2, CAPN1, CBL, CBLB, CBLL1, CD1D, CD274, CD36, CD86, CDK4, CDK6, CFLAR, CHEK1, CLCN7, CLDN5, CSNK1A1, CSNK1E, CTNND1, CTSB, CTSD, CTSK, CTSL, CTSV, CUL1, DACT1, DAPK1, DDR1, EGF, EGFR, EI24, FGFR2, FLT1, FOXO3, FYCO1, GAA, GABARAP, GABARAPL1, GABARAPL2, GABRA1, GBA1, GDF15, GPSM1, GSK3B, HCK, HDAC6, HERC4, HGS, HIF1A, HMGB1, HSP90AA1, HSP90AB1, HSPA5, HSPA8, IAPP, ICAM1, IFNGR1, IGF1R, IKBKB, IL1B, IL1R1, IL6, IL6ST, ILKAP, IRAK1, IRF3, ITGA5, JAK2, KCNB1, KDM7A, LAMP1, LAMP2, LAMTOR5, LGALS8, MAEL, MAP1LC3A, MAP1LC3B, MAP1LC3C, MAP3K7, MAPK14, MARCHF1, MCL1, MCOLN1, MCOLN2, MCOLN3, MID1, MITF, MKRN2, MREG, MSTN, MTOR, NCOA4, NEDD4, NLRP3, NLRP6, NOTCH3, NUMB, OFD1, PARK7, PARP1, PDCD1, PDE1C, PEBP1, PHLPP1, PKLR, PKM, PLEKHM1, PPARG, PPIA, PRKAA1, PROM1, PTGS2, PTPN11, RAB21, RAB5A, RAB7A, RB1CC1, RING1, RIPK1, RIPK3, RNF40, RNF41, ROBO3, ROR2, RPS27A, RPS6KA3, RPTOR, SBF2, SCFD1, SEC22B, SERPINB3, SHC1, SHFL, SIGLEC15, SIRT1, SLC1A5, SLC2A12, SMCR8, SMPD1, SQSTM1, SRC, STING1, STK11, STK4, STUB1, STX5, STX6, TAB2, TAB3, TFEB, TGFBR2, TIFAB, TMEM131L, TNF, TNK2, TP53, TRAF2, TRAF6, TRIM21, TRIM25, TRIM28, TRIM69, TSC1, TSC2, UBB, UBC, UBE2D1, UBE2D2, UBE2D3, UBE2E1, ULK1, ULK2, VAMP7, VAMP8, VCP, VHL, VPS11, VPS13C, VPS16, VPS18, VPS33A, VPS41, VPS4B, VTN, XIAP, XRCC5, YAP1, ZNF592
Column: IRNF_A_2580064_SM5380.xlsx-geneSets-Unnamed_7

Genes (146): AIFM1, ALOX15, ATP5IF1, BAX, BCL2, BID, BIRC2, BIRC3, CAMK2A, CAMK2B, CAMK2D, CAMK2G, CAPN1, CAPN2, CASP1, CASP8, CFLAR, CHMP1A, CHMP1B, CHMP2A, CHMP2B, CHMP3, CHMP4A, CHMP4B, CHMP4C, CHMP5, CHMP6, CHMP7, CYBB, CYLD, DNM1L, EIF2AK2, EIF5B, FADD, FAF1, FAS, FASLG, FTH1, FTL, GLUD1, GLUD2, GLUL, H2AB1, H2AB2, H2AB3, H2AC1, H2AC11, H2AC12, H2AC13, H2AC14, H2AC15, H2AC16, H2AC17, H2AC18, H2AC19, H2AC20, H2AC21, H2AC25, H2AC4, H2AC6, H2AC7, H2AC8, H2AJ, H2AX, H2AZ1, H2AZ2, HMGB1, HSP90AA1, HSP90AB1, IFNB1, IFNG, IFNGR1, IFNGR2, IL1A, IL1B, IL33, IRF9, JAK1, JAK2, JAK3, JMJD7-PLA2G4B, MACROH2A1, MACROH2A2, MAPK10, MAPK8, MAPK9, MLKL, NLRP3, PARP1, PGAM5, PLA2G4A, PLA2G4B, PLA2G4C, PLA2G4D, PLA2G4E, PLA2G4F, PPIA, PPID, PYCARD, PYGB, PYGL, PYGM, RBCK1, RIPK1, RIPK3, RNF103-CHMP3, RNF31, SHARPIN, SLC25A31, SLC25A4, SLC25A5, SLC25A6, SMPD1, SPATA2, SPATA2L, SQSTM1, STAT1, STAT2, STAT3, STAT4, STAT5A, STAT5B, STAT6, TICAM1, TICAM2, TLR3, TLR4, TNF, TNFAIP3, TNFRSF10A, TNFRSF10B, TNFRSF1A, TNFSF10, TRADD, TRAF2, TRAF5, TRPM7, TYK2, USP21, VDAC1, VDAC2, VDAC3, VPS4A, VPS4B, XIAP, ZBP1
Column: IRNF_A_2580064_SM5380.xlsx-geneSets-Unnamed_8

Genes (20): AIFM1, AIRE, CASP8, CHCHD4, CUL3, FADD, FLNC, IKBKE, KEAP1, OTUD1, PGAM4, PGAM5, RAD23B, RIPK1, RNF31, SHARPIN, TBK1, TMEM165, TNF, TNFRSF1A
Column: IRNF_A_2580064_SM5380.xlsx-geneSets-Unnamed_10

Genes (6): ADPRS, AIFM1, HSPA1A, MIF, OGG1, RNF146
Column: IRNF_A_2580064_SM5380.xlsx-geneSets-Unnamed_11

Genes (27): BAK1, BAX, CASP1, CASP3, CASP4, CASP5, CHMP2A, CHMP2B, CHMP3, CHMP4A, CHMP4B, CHMP4C, CHMP6, CHMP7, CYCS, ELANE, GSDMD, GSDME, GZMB, HMGB1, IL18, IL1A, IL1B, IRF1, IRF2, TP53, TP63
Column: IRNF_A_2580064_SM5380.xlsx-geneSets-Unnamed_12

Paper: PMC12624967
